Gene lists read by software from the paper's tables and supplementary files (Rummagene). Names were converted to human gene symbols, whatever the organism studied; row order is not kept.

Genes (190): ABI3BP, ADAMTS8, ADH1B, ADRB3, AIF1, ALOX15, ALOX5AP, AP1S2, ARHGAP15, ARHGAP18, ARHGEF6, ATP6V0D2, ATP8B4, BMP2K, BTK, C3AR1, C5AR1, C7, CAV1, CCL13, CCL17, CCL18, CCL23, CCR1, CCR2, CCR4, CCR6, CCR8, CD1A, CD1B, CD200R1, CD209, CD28, CD300LF, CD33, CD4, CD44, CD52, CD53, CD74, CD80, CD84, CD86, CFP, CH25H, CLEC10A, CLEC12A, CLEC4A, CLEC4G, CLPSL1, CMKLR1, CNOT11, CNRIP1, COLEC12, CPA3, CR1, CSF1R, CSF2RB, CTSG, CYBB, CYSLTR1, DAB2, DOCK2, DOK2, EHD4, EVI2A, EVI2B, F13A1, FCGR2A, FCGR2B, FCN1, FGL2, FGR, FHL1, FLI1, FMO2, FOLR2, GFRA2, GGTA1, GIMAP4, GLIPR1, GLIPR2, GMFG, GNG2, GPR34, HAVCR2, HCK, HLA-DOA, HLA-DPB1, HLA-DRA, HNRNPA2B1, HPGDS, HSD11B1, ICA1, IGSF6, IKZF1, IL2RA, IL7R, IRF8, ITGAM, ITK, JAK2, JAML, JPH4, KBTBD8, KCNE1, LAPTM5, LCP1, LCP2, LILRA1, LILRB5, LIPA, LPXN, LRRC8C, LRRN4CL, LST1, LY86, LYZ, MCTP1, MNDA, MPEG1, MRC1, MS4A4A, MS4A6A, MTMR6, NAAA, NAALADL1, NCKAP1L, NLRC4, NLRP3, OSCAR, P2RY10, P2RY12, P2RY13, P2RY14, PDCD1LG2, PILRA, PLEK, PMP22, PRKCB, PTGER4, PTPRC, PTPRO, PVALB, PYGO2, RASGRP4, RCSD1, RGS18, RNASE6, ROS1, RSPO1, RTN1, S100B, SASH3, SCIMP, SELPLG, SERPINB8, SH2B3, SH3BGRL, SLA, SLAMF1, SLAMF6, SLC9A9, SLCO2B1, SNX20, SRPX, ST6GALNAC6, STARD8, STK17B, STX11, SUSD3, SYNPO2, TAF4, TAGAP, TASL, TEDC2, TIPE2, TLR2, TLR4, TLR8, TMEM236, TMEM273, TNFAIP8, TNFSF8, TPK1, TRPV2, VIM, VSIG4, ZEB2, ZNF326
Column: CAS-111-1876-s002.xlsx-Table_S5-Supplementary_Table_S5_Signature_genes_in_two_TME_subtypes
Caption: the UCSC Xena browser (http://xena.ucsc.edu/). Detailed information of included datasets is summarized in Table **S1**  Table S1‐S5  Click here for additional data file

Paper: PMC7293093
